Source: Rummagene, which extracts columns of genes from supplementary tables. Genes are given as human symbols even where the study used another organism, and not in the table's order.

Genes (25): IL6, MIF, CCL5, CCL2, IL18, CSF1, CSF3, IL2, CXCL10, IL9, IL4, VEGFA, KITLG, CCL7, CCL27, TNFSF10, IL17A, HGF, IL10, CXCL9, IFNG, FGF2, IL5, IL13, IL7
Column: JSP2-7-e1349-s004.xlsx-IVs_before_harmoniztion-B_NGF

Genes (25): CSF1, CCL27, CCL2, VEGFA, IL10, IL2, CCL5, CSF3, IL13, IL4, TNFSF10, MIF, IL6, KITLG, CXCL10, IL5, CXCL9, IL18, IL7, IL17A, CCL7, CXCL1, IL9, IL1RN, HGF
Column: JSP2-7-e1349-s004.xlsx-IVs_after_harmoniztion-bNGF; JSP2-7-e1349-s003.xlsx-Sheet1-Unnamed_0; JSP2-7-e1349-s001.xlsx-heterogeneity-inflammation_cytokines; JSP2-7-e1349-s001.xlsx-pleiotropy-Unnamed_0; JSP2-7-e1349-s001.xlsx-MR-PRESSO-inflammation_cytokines; and 1 more

Paper: PMC11237178
